Paper: PMC10080085
Source: Rummagene, which extracts columns of genes from supplementary tables. Genes are given as human symbols even where the study used another organism, and not in the table's order.

Column: fimmu-14-1143350.nxml--Unnamed_1
Caption: treatment are presented as a volcano plot in Figure 3C and are listed in **Table 1**  List of genes differentially expressed by dexamethasone treatment in severe COVID-19 patientsgeneIFI27TIGITIFNB1LAG3IFITM2PDCD1IFNL1IFI6VCAM1IFITM3IL6RAC2IFNGIL10RBTMPRSS2IFNA2BCL3LITAFIRF7ISG15CTLA4CD40LGIL18TLR3ITGB2CCR5GZMAHLA-CIL18RAPCD86HCSTSELENOSMAFFASLGIL11RAIFI16CD45R0PRDM1EOMESZBP1IL23ASELLTXKHSP90AB1LEF1CXCR4NLRP1STRAPMYCCDK4TNFRSF10BUBA52IKBKECUL1CD28C1QBP
Genes (55): UBA52, TNFRSF10B, GZMA, IFITM2, CD86, FASLG, MAF, LAG3, IFI27, IRF7, BCL3, IL23A, IL6, LITAF, ZBP1, TLR3, CD40LG, TXK, VCAM1, PRDM1, CUL1, IFI16, SELENOS, MYC, C1QBP, HLA-C, TMPRSS2, IFNB1, SELL, CXCR4, ITGB2, ISG15, HCST, IFNL1, IL18RAP, IFNG, EOMES, IFI6, STRAP, IL10RB, HSP90AB1, NLRP1, PDCD1, CTLA4, IFITM3, CCR5, IL18, LEF1, RAC2, IKBKE, CD28, CDK4, TIGIT, IFNA2, IL11RA
